Paper: PMC3766266 (part 48 of 105)
Gene lists read by software from the paper's tables and supplementary files (Rummagene). Names were converted to human gene symbols, whatever the organism studied; row order is not kept.

Column: 1476-4598-12-70-S6.xlsx-c2_all_v3_1_symbols_7ARACNE_FAe-Unnamed_94
Genes (1023): ABCC6, ABHD8, ACAD11, ACADVL, ACBD3, ACD, ACOT7, ACSL6, ACTA2, ACTG2, ACVR1B, ADAM15, ADARB2, ADCY9, ADGRG6, ADNP, ADORA2A, AEN, AFG1L, AGBL2, AGGF1, AGPAT5, AHNAK2, AIF1, AKAP9, AKR1C1, AKT1, ALB, ALCAM, ALDH1A1, ALDH1A3, ALDOC, AMFR, ANGPT1, ANKH, ANKRA2, ANKRD1, ANKRD17, ANKRD28, ANP32E, ANXA3, ANXA9, AP1S1, AP2A1, APBB3, ARF6, ARHGAP1, ARHGAP11B, ARHGAP21, ARHGEF1, ARHGEF12, ARHGEF2, ARIH1, ARL14EP, ARL3, ARL4C, ART4, ASAH1, ASAP1, ASB2, ATAD2, ATF2, ATG4B, ATP10A, ATP13A3, ATP5MC2, ATP5PO, ATP6V0A1, ATP6V0E2, ATP9B, ATPAF2, ATRX, AURKB, AXIN2, AZU1, B3GAT3, B3GNT3, B4GALT4, B4GALT6, BACH1, BAMBI, BARD1, BASP1, BBLN, BBX, BCAT1, BCKDHA, BDH2, BEND5, BEX4, BICC1, BIK, BIRC2, BIRC5, BLK, BLOC1S5, BMP6, BMP7, BNC1, BOP1, BRCA1, C1orf210, C20orf204, C4orf46, C5orf22, C9, CA1, CA12, CACHD1, CAD, CADM3, CADPS2, CALD1, CALHM6, CALM2, CALML4, CALR, CALU, CAMK4, CAMTA1, CASP3, CASP6, CAV2, CBLB, CBX8, CCDC51, CCL11, CCL4, CCNA1, CCNB2, CCND2, CCNE1, CCNH, CCNL1, CCT2, CCT5, CCZ1, CD109, CD200, CD24, CD47, CD52, CD70, CD81, CD9, CD93, CDC27, CDC42EP3, CDC6, CDCA7, CDH13, CDH16, CDK1, CDK14, CDK2, CDKN2A, CDKN2C, CEACAM1, CEBPD, CEBPG, CELA2A, CELSR1, CENPF, CENPU, CENPW, CEP290, CFD, CFLAR, CGRRF1, CHEK1, CHEK2, CHN1, CKAP4, CKS1B, CLCA1, CLDN11, CLDN15, CLDN18, CLEC5A, CLEC7A, CNBP, CNTROB, COCH, COL1A2, COL4A6, COL5A2, COL6A3, COPS9, COQ3, CORO6, CORO7, COTL1, COX7A2, COX7C, COXFA4, CPA5, CPB2, CPOX, CPQ, CPSF2, CPT1A, CRADD, CREBBP, CRLS1, CRTAM, CSAD, CSF1, CSMD3, CSN2, CSNK1G2, CSPG4, CSRP2, CTBP2, CTH, CTSD, CTSH, CTSL, CTSO, CX3CR1, CXCL12, CXCL3, CXCL9, CXCR2, CXCR4, CYB5A, CYBB, CYP2D6, CYP39A1, DAB2, DAP3, DBI, DCAF11, DCAF4, DCTN6, DDOST, DDX19B, DDX21, DDX5, DDX51, DECR1, DEFA4, DEK, DHRS13, DHRS2, DLAT, DMD, DMPK, DMXL2, DNAH3, DNAJB12, DNAJC7, DOCK4, DOCK6, DOCK8, DPCD, DPM1, DRAM2, DRC3, DSG2, DST, DTD1, DUSP6, DYNLRB2, E2F8, EAPP, ECM1, ECT2, EFNB2, EFR3A, EGFR, EGR2, EHD4, EIF4A1, EIF4E3, EIF4EBP1, ELF1, ELF3, ELF5, ELL2, ELMO1, ELOA, ELOVL6, EMILIN3, EMP1, EMP2, ENO1, ENPEP, ENTPD1, ENTPD4, EP300, EPAS1, EPB41L2, EPHA3, EPHX1, EPHX4, ERCC1, ERCC2, ERCC6L, ESRRG, ETHE1, ETS1, EVC, EXOSC9, FABP7, FADS2, FAH, FAHD2A, FAM110B, FAM162A, FAM3C, FAM50A, FARP1, FARSA, FAT4, FBP2, FBXO5, FCER1G, FEM1B, FEN1, FERMT2, FGD1, FGF19, FGF21, FGFR1OP2, FGL2, FHL1, FJX1, FKBP1A, FMNL2, FNDC3B, FNTA, FOCAD, FOSL2, FOXG1, FOXO3, FOXQ1, FRMD4A, FSD2, FTSJ1, FUCA1, FUS, FXR2, FZD2, GABBR1, GABRE, GADD45B, GADD45G, GALNT13, GALNT16, GALNT7, GAPDHS, GBA1, GBF1, GBP4, GC, GCKR, GCLC, GCSAML, GDF5, GFM1, GFOD1, GFRA4, GGA3, GH1, GIP, GLA, GLS, GLUL, GMPS, GNAI1, GNB5, GNG11, GNG3, GNG7, GNPNAT1, GNPTAB, GNRHR, GOLM1, GOLT1A, GOPC, GORASP2, GPATCH4, GPC5, GPD2, GPM6B, GPNMB, GPR12, GPR180, GPR183, GPR50, GPR84, GRHL2, GRIN2D, GRK2, GSDMB, GSPT1, GSTM3, GSTO1, GSX1, GTF2H4, GTPBP4, GTSE1, GUCY1B1, GXYLT1, GYS2, H2AC11, H2AC17, H2AC20, H3C4, H3C6, H3C7, H3C8, HADH, HAMP, HAS2, HBEGF, HBG2, HCK, HDAC1, HDAC3, HEG1, HGF, HILPDA, HLA-E, HLF, HMGB2, HMMR, HNRNPU, HOGA1, HOXA9, HOXC5, HOXC8, HOXD13, HP1BP3, HPCAL1, HRAS, HRH1, HS2ST1, HSD17B1, HSD17B12, HSP90AB1, HSP90B1, HSPA1A, HSPA1B, HTR1F, IDH2, IDH3A, IDI1, IER5, IER5L, IFFO2, IFI27, IFIT1, IFNA7, IFNG, IFT74, IGF2, IGFBP5, IGSF1, IKBKG, IKZF5, IL17RE, IL19, IL1RAP, IL2RA, IL32, IL33R, IL6, IL7R, ILF3, INA, INCENP, ING1, INKA1, INO80B, INPP4A, INPP5A, INSR, INTS12, IPO7, IPO8, IQGAP1, IRF7, IRS2, ISCA1, ISCU, ISG15, ISG20L2, ISLR, ITGA2B, ITGA9, JKAMP, JPH3, JUP, KANK1, KCNAB3, KCNE4, KCNMA1, KCTD5, KDM5B, KIAA2013, KIF15, KIF23, KIF2C, KLF13, KLF2, KLHDC3, KLHL3, KREMEN2, KRT10, KRT13, KRT71, KRT81, KSR1, KYNU, LAMA3, LAMC2, LBH, LDHA, LDHB, LDLR, LIG1, LILRA2, LIMS3, LMO2, LNP1, LPAR4, LPCAT3, LPL, LRP5, LRRC8C, LUM, LY6E, LYRM2, LYSMD4, LYST, MACO1, MAD2L1BP, MAN2B2, MAOA, MAP3K14, MAP3K7, MAPK1, MAPK10, MAPK11, MARCKSL1, MASP1, MAX, MBTD1, MCF2L, MCL1, MCM2, MCM4, MCM5, MCM6, MCM7, MDK, MDM2, MDN1, MED17, MEIS2, MEPCE, MFF, MFSD12, MFSD2A, MGP, MICALL2, MICB, MID1, MID1IP1, MLH1, MLST8, MLXIP, MMP11, MND1, MOS, MPC1, MRPL16, MRPL23, MRPL24, MRPL50, MRTO4, MSMP, MT-ND6, MTCH1, MTDH, MTHFD2L, MTMR1, MTMR10, MTNR1A, MTO1, MVD, MVP, MYBL1, MYC, MYH10, MYH14, MYO10, MYO5B, MYO6, NAA11, NANS, NAP1L1, NARS1, NCK2, NCLN, NCOA4, NDUFA9, NEDD4, NEDD8, NEK4, NEO1, NETO2, NFKBIA, NGF, NIPSNAP3B, NMD3, NMI, NNAT, NOSTRIN, NPNT, NPTX2, NPY, NPY1R, NPY5R, NR1D2, NR2E1, NR2F2, NR5A1, NRBF2, NRBP2, NRCAM, NRP1, NSFL1C, NSMCE2, NUCB1, NUDT4, NUP43, NUPR1, OAT, OCLN, OGA, OGDH, OPN3, OR10H4, OR11G2, OR1S2, OR2M5, OR7D4, OR7E24, P2RX7, PABPN1, PACSIN2, PAG1, PAGR1, PAK2, PALD1, PAM, PARD3, PARM1, PARP1, PBXIP1, PCBP4, PCDH11X, PCDH18, PCLAF, PCYOX1, PDCD6, PDE1A, PDE4DIP, PDE8A, PDGFB, PDGFRB, PDHA1, PDLIM4, PDS5A, PDZK1, PECAM1, PEMT, PFKFB1, PFKFB3, PGPEP1, PHF21A, PHKG1, PID1, PIGA, PIH1D1, PIK3C2B, PIMREG, PLAUR, PLCD1, PLD3, PLEKHB2, PLEKHF1, PLG, PLK4, PLP1, PM20D2, PMAIP1, PML, PMP22, PNRC1, POF1B, POLR2D, POLR2I, POSTN, PPAT, PPIL2, PPP1R15A, PPP1R3A, PPP2CB, PPP2R1B, PPP3CA, PPP3CB, PRAMEF12, PRELP, PRIM1, PRKAR2B, PROS1, PRPF6, PSAP, PSCA, PSMA2, PSMA5, PSMA6, PSMB6, PSMB8, PSMD8, PSME1, PTEN, PTER, PTF1A, PTGDR, PTK2B, PTK7, PTPN22, PTPRD, PTPRF, PTPRR, PXDC1, PYCR2, QNG1, QRFP, RAB11A, RAB1A, RAB27A, RAB30, RAB31, RAB3D, RAB5A, RAC1, RAD51AP1, RAD52, RAI14, RALA, RAP1A, RASA1, RASEF, RASGRF2, RBBP9, RBM15, RCC1, RCVRN, REG3A, RET, RGS1, RGS3, RGS7, RHOBTB1, RHOG, RIF1, RIMBP3C, RIOK3, RIPK2, RND1, RNF157, RNMT, RNPC3, RNPS1, RPL21, RPL31, RPL38, RPLP0, RPS12, RPS17, RPS21, RPS27A, RPS6KA1, RPS6KA3, RPTN, RRP12, RRP9, RUNX1, RWDD4, RXFP1, RXRA, S100A1, S100A14, S100A9, S100P, SAC3D1, SAMD3, SAR1B, SARDH, SASH3, SCARA3, SCEL, SCG5, SCO2, SCYL2, SDC1, SDHB, SEC24A, SEMA3B, SEMA3E, SERBP1, SERINC3, SESTD1, SF3B3, SFPQ, SGPL1, SH3BGRL, SHC1, SHCBP1, SHISA3, SHMT1, SHMT2, SHROOM4, SIGLEC15, SIPA1L2, SIRPA, SLC12A6, SLC16A4, SLC16A8, SLC25A10, SLC25A23, SLC25A30, SLC25A46, SLC35B3, SLC35F2, SLC38A1, SLC39A14, SLC4A8, SLC5A2, SLC67A1, SLC6A20, SLC7A1, SLC7A8, SLF2, SLIT3, SMAD6, SMAD7, SMC3, SMG7, SMYD3, SNAP23, SNRNP27, SNRPD3, SNRPE, SNRPF, SNU13, SNX5, SOAT1, SOCS1, SOD1, SOD2, SORL1, SORT1, SOX4, SPAM1, SPARC, SPCS2, SPIC, SPRED2, SREBF1, SRPK2, SRPRB, SRSF1, SRSF2, SRSF3, SRSF7, SSBP1, ST14, STAU2, STK11, STK39, SUV39H2, SVIL, SYT1, TAB1, TAF6, TAF9B, TAGLN2, TAPBP, TBC1D8, TBCB, TCEA1, TCEA3, TCFL5, TEAD1, TEF, TERF1, TEX264, TFDP1, TFPI, TGM2, THBS2, TIAM1, TIE1, TIMP3, TJAP1, TLE5, TLR2, TMED10, TMEM59L, TMOD1, TNFAIP3, TNFAIP8, TNFRSF10B, TNFRSF10D, TNFRSF12A, TNIP1, TNNI3, TNNT1, TNPO1, TNPO2, TNRC6B, TOM1L1, TOMM70, TOP2A, TP53INP2, TPM1, TPST1, TPX2, TRAF6, TRAFD1, TRAPPC14, TRAPPC4, TRD, TREM2, TREX1, TRIB2, TRIM23, TRIM54, TRIM7, TRIP4, TRPC1, TSC2, TSHZ2, TSNAXIP1, TSPAN6, TSPAN8, TSPYL1, TSPYL2, TSR3, TST, TTC17, TTK, TUB, TUBB2A, TYMP, TYMS, TYROBP, U2SURP, UBE2B, UBE2D3, UBE2D4, UBE2L6, UBL4A, UCK2, UGT1A10, UGT2B28, UHRF1, UNKL, UPK1A, UQCRC2, URI1, USP43, USP6, VAMP2, VAV3, VCAM1, VDR, VGLL1, VHL, VLDLR, VPS39, VSIG10, VWA5A, WASL, WDR64, WEE1, WFDC2, WNT10A, WNT16, WNT5A, WNT7A, WWC1, WWOX, XBP1, XPC, YBX1, YIF1B, YWHAE, YWHAZ, ZBED1, ZBED3, ZFP36, ZFP36L1, ZG16B, ZNF146, ZNF219, ZNF227, ZNF266, ZNF274, ZNF286A, ZNF367, ZNF593, ZNF789, ZNF791, ZNF85, ZWILCH, ZXDB

Column: 1476-4598-12-70-S6.xlsx-c2_all_v3_1_symbols_7ARACNE_FAe-Unnamed_95
Genes (1019): ABCA1, ABCA2, ABCB7, ABCD1, ABO, ACAA2, ACAD8, ACKR3, ACOT2, ACOX1, ACTN1, ADAM10, ADAM20, ADAMDEC1, ADCY10, ADCY6, ADGRG1, ADGRL1, ADM, ADRM1, AGR2, AHNAK, AHR, AJUBA, AK1, AKAP13, AKAP9, ALDH3A2, ALDH3B2, ALG13, ALG6, ALOX5, ALOX5AP, AMD1, AMPD3, ANKMY2, ANKRA2, ANKRD1, ANO10, ANXA1, ANXA3, ANXA5, AP2A2, AP3M2, APOD, APOE, APOL6, APP, AREG, ARHGAP29, ARHGEF10, ARID5B, ARL6, ASB1, ASCC3, ASF1A, ASS1, ATAD2, ATG16L1, ATP5F1B, ATP5PB, ATP5PO, ATP6V0A2, AURKB, AUTS2, B4GALT3, BACE1, BACH1, BAG6, BAK1, BBX, BCAR1, BCAS3, BCL10, BCL2, BCL2L14, BCL6, BDKRB2, BET1, BHLHE40, BICD2, BID, BIRC5, BLVRB, BMERB1, BMP2, BMP7, BNIP3, BPI, BRCA2, BST2, BTBD3, BTG3, BTK, C11orf58, C18orf54, C1QA, C1QL1, C1QTNF6, C1RL, C1S, C3AR1, C9orf40, C9orf78, CA4, CABP1, CACNA1B, CACNG5, CACYBP, CAD, CADM4, CALCA, CALD1, CAND2, CAP2, CAPRIN1, CASP9, CATSPERE, CAV2, CBX5, CCDC169, CCL17, CCL3, CCNA2, CCNB1, CCNB2, CCNC, CCND2, CCNE1, CCNF, CCR1, CCR10, CCR2, CCS, CD177, CD244, CD34, CD36, CD4, CD55, CD59, CD70, CD80, CDC27, CDC42EP2, CDC50B, CDCA7L, CDH10, CDH13, CDH2, CDH22, CDK19, CDKN1A, CDKN1C, CDT1, CENPA, CENPE, CENPP, CEP164, CEPT1, CER1, CES1, CES2, CFAP298, CFC1, CFD, CFDP1, CH25H, CHAC1, CHCHD2, CHD2, CHGB, CHL1, CHMP1B, CHN1, CHST11, CHST7, CKAP2, CKM, CKS1B, CKS2, CLDN7, CLINT1, CLK1, CLMN, CLN5, CLN6, CLOCK, CLPTM1, CMSS1, CNN2, CNOT8, CNR1, CNTN6, COA5, COL3A1, COL4A2, COL4A6, COL5A2, COL6A1, COL9A3, COLEC12, COMT, COX4I1, COX6C, COX7C, CRACD, CRIM1, CRIP1, CRISP3, CRK, CRY1, CRYM, CSE1L, CSF1, CSF1R, CSF2RB, CSNK1D, CST3, CSTA, CTNNB1, CTNNBIP1, CTNND2, CTNS, CTR9, CTSB, CTSC, CTSS, CTSW, CTTN, CUL5, CUX1, CXCL14, CXCR4, CYBRD1, CYP2A6, CYP2C8, CYP39A1, CYSLTR2, CYYR1, DALRD3, DBP, DCK, DCTN5, DCTN6, DDX18, DDX47, DDX52, DDX6, DEFB1, DEK, DEPDC1, DHCR24, DHCR7, DHRS3, DIAPH3, DKK1, DLG1, DNAH14, DNAI7, DNAJC21, DNAJC9, DNALI1, DOCK10, DOCK3, DOCK4, DTX3, DUOX2, DUSP7, DUSP8, DYRK2, EBF4, EEF1AKMT1, EFNA1, EHD1, EHF, EIF2S2, ELL, ELMO1, ELOA, ELOB, ELOC, ELP2, EMC8, ENDOD1, ENG, ENO1, EPB41L2, EPHX1, ERCC6, ERLIN1, ERRFI1, EWSR1, EXOC6, FA2H, FABP5, FAM13B, FAM3A, FANCG, FAS, FBL, FBP1, FBXL7, FBXW2, FDXR, FGD3, FGD4, FGF12, FGFBP1, FGFR2, FGFR4, FH, FHL1, FHL2, FKBP1B, FKBP2, FKBP9, FLII, FNBP1L, FOS, FOXJ2, FOXK2, FOXN3, FRAS1, FUBP1, FXYD4, FZD8, G6PD, GABPB2, GABRA6, GABRG1, GADD45B, GALNT3, GALNT7, GANAB, GAPDH, GAS2, GAS6, GATA6, GCH1, GCKR, GDF11, GEMIN5, GFER, GFUS, GIMAP5, GIPC2, GJE1, GK5, GLMN, GNAS, GNG4, GNMT, GNS, GOLGA4, GOLGA8H, GOLPH3, GOLPH3L, GOSR1, GP1BA, GPC1, GPC3, GPD1L, GPM6A, GPR171, GPR173, GPR183, GPR20, GPX8, GSDMC, GSPT2, GSTA2, GTF2H1, GTPBP4, GTSE1, GXYLT2, GYPC, GZMA, H1-10, H2BC12, H2BC21, H3C1, H3C11, H3C12, HACL1, HAND1, HCLS1, HDC, HEXIM1, HEY1, HGFAC, HGH1, HHEX, HIF1A, HLA-C, HMGCL, HMGCS1, HMOX1, HNRNPA1, HOXA1, HOXA5, HOXB1, HPCAL1, HRAS, HRH1, HS3ST6, HSD11B2, HSPB8, HSPG2, HSPH1, HTR5A, HTRA2, HTT, ICA1L, ID4, IDE, IER3, IFI44, IFI44L, IFNA8, IFNB1, IFNGR1, IGFBP3, IGK, IL10, IL15, IL16, IL1R2, IL1RN, IL33, IL6ST, INO80D, INSIG1, IRF9, IRS1, ITGA11, ITGA9, ITGAV, ITGB1, ITGB4, ITPR2, JUN, KAT2B, KAT6A, KCNC1, KCNF1, KCNG4, KCNK5, KCTD7, KDM3B, KDM5B, KHK, KHNYN, KIAA0513, KIAA1143, KIAA1191, KIF1B, KIFC1, KIR2DL1, KLC1, KLF11, KLF2, KLF4, KLF9, KLHL11, KLHL5, KLK8, KPNA2, KPNB1, KRAS, KRT23, KRT5, LAMA4, LAMA5, LAMP2, LAMTOR5, LARP4B, LCLAT1, LDB2, LDB3, LDHB, LEF1, LGALS1, LILRB3, LITAF, LMAN2, LMO4, LOXL1, LOXL3, LPCAT2, LRCH4, LRRC46, LSS, LTAP1, LTBP1, LTK, LTN1, LY6H, LY9, LYN, LYST, LYZ, MACF1, MAD2L1, MAFF, MAGEA1, MAGED4B, MAML3, MAN1A1, MANBA, MAOB, MAP1B, MAP3K1, MAP4K1, MAP4K4, MAPK10, MAPK13, MAPK8, MAPKAPK3, MAPKBP1, MAPT, MARCKS, MAX, MBD1, MCM4, MCM7, MDGA1, MEAF6, MED26, MED6, MEIS1, MFSD6, MID1IP1, MLH1, MLST8, MMD, MMP1, MMP11, MMP16, MN1, MORN5, MPDU1, MPHOSPH8, MR1, MRC1, MRPL15, MRPL3, MRPL34, MRPL42, MRPL53, MRPS27, MSTO1, MT-ND6, MT1X, MTLN, MTSS2, MVP, MYBL2, MYC, MYH11, MYH9, MYO6, MYO9B, N4BP1, N4BP2L1, N4BP3, NACC2, NAGA, NAPSA, NBL1, NCAM2, NCK1, NDRG1, NDUFA9, NDUFAF4, NEBL, NECTIN4, NELL2, NEU3, NF1, NF2, NFATC1, NFIB, NFKBIZ, NFS1, NGDN, NGFR, NHERF1, NHP2, NIM1K, NKD2, NKTR, NKX2-5, NME7, NOS2, NPC1, NPEPL1, NPR3, NPRL2, NPRL3, NR1H4, NR5A2, NRDC, NRIP1, NRM, NRXN3, NSMCE4A, NSUN7, NT5C1B, NTS, NTSR2, NUAK1, NUBPL, NUCB2, NUDT15, NUDT4, NUDT5, NUFIP2, NUMB, NUP133, NUP188, NUP43, NUP85, NUP88, NXT2, ODC1, OGDHL, OGFOD1, OGG1, OIP5, OLFML2A, OR1S1, OR2M3, OR2T6, OR9A4, ORM1, OSBPL6, OTC, OTULIN, OTULINL, OVOL2, P2RY10, P2RY13, P4HA1, PACRGL, PAK1, PAM, PAPSS1, PARD6B, PAWR, PAX1, PC, PCK1, PCNA, PDCD6, PDCL3, PDE4B, PDGFRA, PDHB, PDX1, PDXK, PEG3, PELI2, PEPD, PER1, PGAM1, PGM1, PHGDH, PHLDA1, PIGA, PIGP, PIK3C2G, PIK3R3, PITPNA, PIWIL2, PKD2, PKP3, PLAA, PLAAT2, PLAUR, PLCB1, PLCG1, PLCL2, PLCXD1, PLEC, PLEKHH1, PLLP, PLP1, PLSCR1, PMAIP1, PMEPA1, PNKP, PNMA1, PNRC1, POLR2F, POLR2J, POMC, PPFIBP2, PPP1R3C, PPP2CA, PRKACG, PRKAG2, PRKAR1A, PRKCZ, PRMT5, PRX, PSKH1, PSMA3, PSMA6, PSMA7, PSMB7, PSMB9, PSMD1, PSMD9, PSME2, PSTPIP1, PTAFR, PTCH1, PTEN, PTGER2, PTGER4, PTGS1, PTOV1, PTP4A1, PTTG1, PUDP, PYCR1, QPCT, QSOX1, RAB13, RAB25, RAB27A, RAB29, RAB31, RAB3A, RAB3IP, RAB5A, RABGAP1L, RAC2, RAD50, RAD51, RAD51B, RAMP1, RAMP3, RANGAP1, RAP1B, RASGRF2, RASGRP1, RBBP4, RBFOX1, RBL1, RBM33, RBM39, RBMS3, RBPMS, RCAN1, RCBTB1, RECQL4, RELA, RETNLB, RFC5, RHBDL1, RIC8B, RICTOR, RIF1, RIOX2, RNF125, RNF2, RNF220, RNF5, RNGTT, RPA3, RPL31, RPL39, RPLP0, RPLP1, RPS13, RPS18, RPS28, RPS6KB1, RPS7, RPSA, RRAS2, RRM1, RRP36, RUFY4, RUNX1T1, S100A4, S100P, SAC3D1, SACS, SDC4, SEC14L1, SEC23A, SEC24A, SELENBP1, SEMA3C, SEMA6D, SENP3, SEPTIN2, SEPTIN4, SERHL2, SERPINE1, SERPINI1, SEZ6L, SFI1, SFMBT1, SFTPA1, SHC1, SHMT2, SINHCAF, SIX2, SLC12A1, SLC12A6, SLC15A3, SLC16A3, SLC22A4, SLC23A1, SLC25A1, SLC25A19, SLC25A20, SLC25A37, SLC25A40, SLC25A44, SLC25A5, SLC26A4, SLC27A2, SLC4A4, SLC5A3, SLC6A8, SLC7A3, SLC9A2, SLPI, SMAP2, SMARCA2, SMC5, SMIM15, SMO, SNRNP40, SNRPE, SNX10, SOCS3, SOS1, SOX12, SPARCL1, SPATA6L, SPINK6, SPOCK2, SPP1, SPRY2, SPTLC1, SRGAP2, SRSF11, SRSF3, SRSF4, SSR1, SSX2IP, ST3GAL5, ST8SIA5, STAG2, STAG3, STAP1, STAT4, STK10, STK25, STK26, STOM, SULT2A1, SUSD3, SUSD4, SUSD6, SYNGR1, SYTL1, SYTL2, SZT2, TAF10, TAF9B, TBK1, TBP, TBPL1, TCEA1, TCEAL2, TCTA, TESC, TESMIN, TEX2, TFDP2, TFPI, TGFB1, TGFB3, TGIF2, THOC1, THOP1, THYN1, TIE1, TIMELESS, TIMM17A, TIMM50, TINF2, TIPARP, TK2, TLE4, TLL1, TLR1, TM7SF2, TMEM147, TMEM154, TMEM158, TMEM37, TMEM44, TMEM53, TMEM59, TMEM71, TNFAIP1, TNFAIP2, TNFAIP6, TNFAIP8, TNFRSF10A, TNFRSF10B, TNFRSF11B, TNNI3, TOM1L1, TOP1, TOPORS, TOR1AIP1, TPD52, TPP1, TPR, TRA2B, TRAM1, TRAP1, TRAPPC14, TRAPPC2, TRAPPC8, TRIB2, TRIL, TRIP6, TRMT10C, TRPC1, TRPM2, TSFM, TSPAN12, TSPAN13, TTC3, TTC39B, TTC9, TTLL5, TTR, TUBA1A, TUBB4B, TUBGCP3, TXN2, TYMP, TYMS, UBA2, UBA52, UBA7, UBE2C, UBE2L6, UBE4B, UCP1, UNC93B1, UQCRFS1, USP29, USP34, USP48, VAMP7, VASP, VCL, VHL, VMA21, VPS35L, VPS39, VSIG10, VWF, WARS1, WASF1, WDR33, WDSUB1, WFDC5, WFS1, WHRN, WNT2, WNT3A, WNT5A, XPO1, XRN1, YPEL1, YPEL3, YWHAB, YWHAQ, YWHAZ, ZCCHC24, ZFHX3, ZFP36L2, ZFYVE1, ZG16, ZNF114, ZNF146, ZNF148, ZNF207, ZNF211, ZNF212, ZNF229, ZNF253, ZNF277, ZNF296, ZNF3, ZNF468, ZNF518A, ZNF541, ZNF613, ZNF620, ZNF622, ZNF688, ZRANB2, ZSCAN12, ZWILCH, ZXDC

Column: 1476-4598-12-70-S6.xlsx-c2_all_v3_1_symbols_7ARACNE_FAe-Unnamed_96
Genes (1016): AARS1, ABAT, ABCD2, ABHD5, ABRAXAS1, ACE, ACKR3, ACSL1, ACTG1, ACTN4, ACTR2, ACVR1B, ACYP1, ADAM15, ADAMTS15, ADAMTS3, ADD1, ADD3, ADGRL3, AGBL5, AKAP1, AKAP12, AKAP13, AKT1S1, ALB, ALDH18A1, ALDH7A1, ALDH8A1, ALG11, ALG8, ALOX5AP, AMD1, AMIGO3, ANKMY1, ANKRD46, ANKRD9, AP1B1, AP4E1, AP4M1, APBB1IP, APC2, APOH, ARAP2, ARFGEF1, ARFGEF3, ARHGDIB, ARHGEF12, ARHGEF17, ARHGEF39, ARID5B, ARL2, ARL4C, ARLN, ARNT2, ASAH2B, ASAP1, ASB13, ASB15, ASB4, ASXL2, ATP1B1, ATP1B4, ATP5F1B, ATP5F1E, ATP6V0D1, ATXN1, AURKA, AVPI1, B4GALT1, B4GALT2, BABAM2, BANF1, BCHE, BCOR, BEX4, BIRC2, BIRC5, BIVM, BMS1, BOK, BOLA1, BRAP, BRD1, BRD4, BST1, BTF3, BTG1, BTN2A1, BTRC, BUB1B, C1QA, C1QBP, C4orf46, C6orf89, C8G, CA12, CACNG4, CADPS2, CALCOCO1, CALM3, CAMK4, CAND1, CAPN1, CAPN2, CAPNS1, CAV2, CAVIN3, CBX1, CCDC141, CCL19, CCL22, CCN2, CCN4, CCN5, CCNA2, CCNB1, CCNC, CCND2, CCNH, CCNI, CCNT2, CCR4, CCR5, CCR7, CCRL2, CCSAP, CCT6A, CD200R1, CD59, CD96, CDC14B, CDC45, CDC7, CDCA2, CDCA3, CDH1, CDH22, CDK1, CDK2AP2, CDK5, CDK7, CDK8, CDKN1A, CDKN1B, CDKN3, CEACAM6, CEBPZ, CELSR2, CENPA, CEP89, CES1, CFAP57, CFB, CFD, CGB8, CHAC1, CHAC2, CHCHD1, CHIC1, CHRNA6, CHST11, CHSY1, CIRSR, CISH, CLASP1, CLCA1, CLDN22, CLDN23, CLEC11A, CLIC2, CLN3, CLPP, CMKLR2, CMPK2, CMTR2, CNIH1, CNR2, COA1, COBLL1, COL16A1, COL1A1, COL1A2, COL4A6, COL6A1, COLEC12, COPS8, CORO1C, COX15, COX5B, CPA3, CPD, CPQ, CRABP2, CRAT, CRISPLD2, CRKL, CROT, CRYAB, CSGALNACT1, CSNK1A1, CSNK1D, CSNK2A2, CSRNP1, CSRP1, CSTB, CSTF2T, CSTF3, CTBP2, CTH, CTSZ, CXADR, CXCL10, CXCL12, CXCL2, CXCL5, CYBA, CYBRD1, CYP26A1, CYP2C18, CYP3A7, CYP51A1, DAB2, DAPK3, DAXX, DAZAP1, DBF4, DBI, DBN1, DCLK2, DCPH1, DCT, DCTD, DCX, DDX39A, DDX5, DECR1, DEK, DENR, DEPDC7, DEPP1, DGKA, DGKI, DGKZ, DKK3, DLGAP4, DLL4, DMXL2, DNAAF2, DNAJB9, DOCK10, DPEP3, DPYSL2, DPYSL5, DRC5, DSC1, DSC2, DST, DSTN, DUS1L, DUSP15, DUSP6, DVL3, DYNLRB1, DYNLT1, DYRK1A, DYRK3, E2F3, E2F5, EAPP, ECE1, ECH1, EDDM3B, EDN1, EDNRB, EFTUD2, EGR1, EIF1B, EIF3G, EIF4A3, ELAVL1, ELMOD3, ELP5, ENDOG, ENG, ENO1, ENPP4, EPAS1, EPB41L3, EPB41L5, EPCAM, EPHB6, EPPK1, ERAP1, ERVW-1, EVI5L, EXOSC2, EXOSC4, F11, FABP4, FABP7, FAM110B, FAM177A1, FAP, FAT3, FBLN1, FBXO25, FCGRT, FCHO1, FDPS, FEM1C, FEN1, FGF1, FGF20, FGF23, FGFR4, FKBP1B, FKBP3, FLT4, FMR1, FN1, FOS, FOXK2, FOXO1, FSHB, FSHR, FST, FSTL3, FTL, FUCA1, FUS, FXYD5, FYN, FZD3, G6PD, GABPB2, GABRG2, GAL, GALNT1, GAS7, GATA3, GATB, GATM, GCA, GCDH, GCH1, GCNT4, GFOD2, GGT6, GJA1, GLRX, GLS, GMFG, GMNN, GNA13, GNB4, GNG5, GNPDA1, GNS, GOT1, GPC4, GPR137B, GPR155, GPR34, GPR4, GREB1, GSDME, GSTO1, GTF2H4, GZMH, H2AC6, H2AZ1, H2BC13, H2BC18, H2BC5, H3C10, H3C8, H4C2, H6PD, HACD1, HAND2, HAUS3, HCAR2, HDAC2, HIBCH, HILPDA, HIP1, HIPK1, HIRA, HLA-B, HLA-C, HLA-DQA1, HLA-DRA, HMGB2, HMGCS1, HMMR, HNMT, HNRNPAB, HNRNPD, HOOK2, HOXA10, HPGD, HPS4, HRAS, HS2ST1, HSD17B12, HSD17B13, HSF2, HSP90B1, HSPA8, HSPBP1, HTATIP2, HTR2A, ICAM1, ID4, IDH1, IER2, IER3, IFIT2, IFITM3, IFNA10, IFNA5, IFNG, IFNGR1, IFNGR2, IFT25, IGBP1, IL10RA, IL13RA2, IL32, IMPDH2, INPP4B, INSIG2, INTS8, INTU, IP6K2, IRAG1, IRF7, IRF8, IRX5, ISG15, ISLR, ITGA8, ITGB1, ITM2B, ITPR2, JCHAIN, KAT2B, KBTBD11, KCNB1, KCNB2, KCNJ12, KCNQ3, KCTD15, KDELR2, KDM5B, KDM6B, KICS2, KLF4, KLF6, KLHL24, KLHL28, KLHL8, KLK6, KNL1, KRT10, KRT13, KRT17, KRT18, KRT35, KRT85, KRTAP5-11, LAMA4, LAMC1, LAMP2, LBP, LBR, LCK, LCP2, LEPR, LGALS2, LGMN, LHFPL4, LIG3, LIPA, LMO2, LMX1B, LPGAT1, LRIG2, LRP6, LRRC3B, LSM10, LSM7, LSP1, LUM, MAD2L1, MAFB, MAN1A1, MAP1A, MAP1LC3B, MAP2K1, MAP2K6, MAP4K4, MAP7D2, MAPKAP1, MAPRE2, MARCKS, MARVELD2, MATK, MBNL1, MCM2, MDK, MED15, MED18, MED27, MEGF10, METTL23, METTL3, MFAP3L, MFGE8, MGP, MICALL1, MIS18A, MKNK2, MLEC, MMP12, MMP14, MPPED1, MPRIP, MPST, MR1, MRI1, MRPL18, MRPL47, MRPS12, MSX2, MT-ND5, MTHFD1, MTIF3, MVK, MXRA8, MYCBP2, MYCT1, MYL11, MYL12B, MYNN, MYOD1, MYOZ2, N4BP2L2, NAP1L1, NAPG, NASP, NAV1, NCAM1, NCAPH, NCBP2, NCF2, NDRG1, NDST1, NDUFA9, NDUFB10, NDUFB8, NEDD9, NEFL, NFE2L1, NFIB, NFIL3, NINJ1, NISCH, NIT2, NKRF, NKTR, NLRP3, NME1, NOP10, NOP2, NOSIP, NPC1, NPIPB7, NPY1R, NQO1, NQO2, NR1D1, NR3C1, NRAS, NRIP1, NSMAF, NT5C, NTSR1, NUCB2, NUMBL, NUP62, OAS1, OCLN, OGDHL, OLR1, OR10Q1, OR2L13, OR2T12, OR2T5, OR4M1, OR5C1, OSGIN2, OSTF1, P2RX5, P2RY10, P4HA1, PA2G4, PAAF1, PADI2, PAFAH2, PAK1, PAK3, PALLD, PAQR8, PARP12, PARPBP, PASK, PBK, PBRM1, PCK2, PCSK6, PDE1C, PDE4C, PDGFC, PDHB, PDK1, PEBP4, PGK1, PGLYRP1, PHC3, PHGDH, PHLDA2, PIAS3, PICALM, PIH1D1, PIK3C3, PIK3CB, PIK3CG, PIK3R5, PINK1, PITPNC1, PITX1, PKD1, PLAC8, PLAT, PLCB1, PLCB3, PLCD1, PLCG2, PLEKHA4, PLIN2, PLOD2, PLXNA1, PLXND1, PMAIP1, PMP22, PMPCA, PNMA1, PNOC, PODXL, PODXL2, POLE, POLK, POLR2C, POLR2H, POLR2K, POMZP3, PON2, PON3, POU5F1, PPAT, PPFIA4, PPIP5K1, PPP1R14B, PPP1R8, PPP2R1A, PPP3CA, PPP6R3, PRB4, PRDM13, PRDX3, PRKAB1, PRKAB2, PRKACB, PRKCH, PRLR, PRNP, PROS1, PROX2, PRPF3, PRRC2B, PRRG2, PSAPL1, PSAT1, PSD2, PSMA3, PSMA4, PSMA7, PSMB1, PSMB10, PSMB4, PSMB8, PSMC6, PSMD10, PSMD12, PSME2, PSME4, PTDSS1, PTGER4, PTPRG, PTPRN, PURB, PVRIG, PXN, QPRT, QSER1, QSOX1, QSOX2, QTMAN, RAB26, RAB33A, RAC1, RAD1, RAD21, RAD51, RAD51C, RAMP1, RAN, RANBP1, RAPGEF5, RARS1, RASEF, RB1, RBL1, RBM10, RBMS1, RBP7, RCAN3, RECQL, RELN, REM2, REPS1, RGCC, RGR, RGS19, RGS7BP, RGS9, RHBDL2, RHCG, RHOT2, RIMKLB, RIPK2, RIPOR1, RNASEH1, RNASEH2A, RNF114, RNF126, ROGDI, RPL23, RPL41, RPLP0, RPLP2, RPP30, RPS14, RPS19, RPS21, RPS29, RPS6KA3, RPS6KA4, RPS6KB2, RRAD, RSPRY1, RTN2, RUBCN, RUNX1, RUNX3, S100A8, S1PR3, SAA4, SASH1, SCAMP2, SCAMP4, SCAMP5, SCG2, SCGN, SCN1B, SCN2A, SCN4B, SCO2, SCRG1, SCUBE2, SDAD1, SDF2L1, SDHA, SDHC, SDR9C7, SEL1L3, SELP, SEMA4A, SEPHS2, SEPTIN7, SEPTIN8, SERBP1, SERF1A, SERINC3, SERPINA10, SERPINB3, SERTAD1, SFRP4, SGK2, SGTA, SH3BGRL2, SH3GLB2, SKIL, SKP1, SLC11A1, SLC17A5, SLC1A4, SLC22A23, SLC25A21, SLC25A3, SLC25A31, SLC25A6, SLC27A6, SLC4A7, SLC61A1, SLC6A4, SLC6A6, SLC75A1, SLCO3A1, SLCO4A1, SLF2, SLITRK5, SMC1B, SMG5, SMS, SMURF1, SNRPF, SOCS5, SORCS2, SORD, SOS1, SOX17, SOX4, SP4, SP6, SPAG7, SPATA13, SPINT1, SPOP, SPP1, SPRR1A, SPTA1, SPTAN1, SPTBN1, SPTLC1, SQOR, SQSTM1, SRF, SRGAP3, SRP14, SRSF1, SRSF4, SRSF5, SRXN1, SSR1, SSR3, SSRP1, STAT2, STAT3, STEAP1, STEAP3, STK10, STK11IP, STOM, STOX2, SUB1, SUCLG1, SUCO, SURF6, SYCP2, TAC3, TAF3, TAGLN, TBC1D31, TBXA2R, TC2N, TCEA1, TCEA3, TCP11L1, TEAD2, TERT, TFDP1, TFF3, TFG, TFPI, TFRC, TGFBI, TGFBR3, TGM2, THAP9, THEMIS, THRA, THY1, TIMM44, TIMP1, TIMP4, TJP2, TLCD1, TLE4, TLK2, TLR1, TM6SF1, TM9SF1, TMC6, TMCC3, TMCO1, TMED1, TMEM140, TMEM158, TMEM160, TMEM192, TMEM229B, TMEM245, TMEM255A, TMEM45A, TMSB10, TMSB4Y, TMT1A, TMX4, TNF, TNFAIP3, TNFRSF11B, TNFRSF1B, TNFSF13B, TNIP2, TNKS2, TNNI1, TOMM40, TOP2A, TRIM2, TRIM37, TRMT10A, TRMT6, TRPM2, TSG101, TSPAN11, TSPAN6, TSR1, TTC39A, TTC9B, TTYH1, TUBA4A, TUFM, TVP23B, TWF2, U2AF1, U2SURP, UAP1, UBA52, UBE3C, UBIAD1, UGCG, UGT2B15, UGT2B28, UNC119, UNG, UQCC1, UQCRH, UROS, USP46, UTY, VAMP2, VAV3, VCAM1, VCAN, VCL, VCP, VDAC2, VEGFC, VEGFD, VPS26B, VPS41, VTI1B, WDR1, WDR6, WDR72, WDR76, WDR77, WEE1, WNT6, WNT7B, XK, XPC, XPO1, XPO4, XRCC5, XRCC6, YBX3, YIPF6, YRDC, YWHAH, ZBTB45, ZC3H3, ZC3HAV1, ZFAND5, ZFP2, ZFP36L1, ZNF286A, ZNF324, ZNF419, ZNF44, ZNF584, ZNF655, ZWINT, ZYX
